Paper: PMC4860701
Gene lists read by software from the paper's tables and supplementary files (Rummagene). Names were converted to human gene symbols, whatever the organism studied; row order is not kept.

Column: evw073.nxml--Subunit
Caption: under different selection pressures. The alignment conservation score reveals CSN5 being most conserved, see **Table 1**  Evolutionary Flexibility of Single Subunits of the SignalosomeCSN5CSN2CSN4CSN1CSN7CSN6CSN3CSNAPCSN8
Genes (8): COPS9, CSN3, COPS6, COPS8, COPS7A, COPS5, COPS4, CSN2
